Paper: PMC11063751
Gene lists read by software from the paper's tables and supplementary files (Rummagene). Names were converted to human gene symbols, whatever the organism studied; row order is not kept.

Column: Supplementary_Data2.pdf-0-Gene
Genes (7): PTPRC TYROBP TLR2 CD86 CCR5 FCGR2B ITGB2
